Paper: PMC7601138
Gene lists read by software from the paper's tables and supplementary files (Rummagene). Names were converted to human gene symbols, whatever the organism studied; row order is not kept.

Column: pharmaceutics-12-00920.nxml--Formulation_Batch
Caption: that CH concentration, TPP concentration, and stirring speed significantly affect the PS and EE **Table 4**  Design of experiments (DOE) results (2-level FFD) to study the effect of different CMA and CPP on PS and EEF1F2F3F4F5F6F7F8F9F10F11F12F13F14F15F16
Genes (10): ATP5PF F10 F11 F12 F2 F3 F5 F7 F8 F9
